Paper: PMC6637527
Source: Rummagene, which extracts columns of genes from supplementary tables. Genes are given as human symbols even where the study used another organism, and not in the table's order.

Column: 13046_2019_1318_MOESM2_ESM.docx-0-Gene
Caption: performed as previous study [19]. The sequences of premiers were listed in Additional file **2**  Table S2. Primer sequences used in this study. (DOCX 13 kb)
Genes (7): COL12A1, COL13A1, COL5A1, COL6A1, COL6A2, COL8A1, LOXL2
